Paper: PMC6754408
Source: Rummagene, which extracts columns of genes from supplementary tables. Genes are given as human symbols even where the study used another organism, and not in the table's order.

Column: 41467_2019_12348_MOESM9_ESM.xlsx-Figure3c-Figure_3c_-Relative_expression_levels_of_71_previously_identified_MF_IFN-stimulated_genes_MF-ISGs_in_datasets_A_and_B
Caption: Human ImmVar data accession number is GSE56035. The source data underlying all Figures and **Supplementary Figures**  Source Data
Genes (57): ACER3, ALPK1, ANXA7, APOBEC1, B3GNT2, BST2, CAPZA2, CASP1, CASP4, CD164, CD47, CEPT1, CFB, CFLAR, CHMP5, CNP, DAXX, DEK, DPY19L1, EVI2A, FAM111A, G3BP2, GBP2, GBP3, GBP5, HMOX2, IFITM3, IRF7, ITGB1BP2, KLF6, LGALS9, MIER3, MRPL30, PNP, PSMA3, PSMB4, PSMB8, PSMB9, PSME2, PTTG1, RNF114, RNF139, RTP4, SAMHD1, SELENOW, SLFN12, SNX10, SNX2, TEC, TMEM106A, TMEM219, TREX1, TRIM14, VWA5A, XDH, ZC3H7A, ZC3HAV1

Column: 41467_2019_12348_MOESM9_ESM.xlsx-Figure3d-Figure_3d_-_Female_male_fold_change_log2_between_distribution_of_MF-ISGs_71_genes_and_all_genes_1568_genes_excluding_MF-ISGs
Caption: Human ImmVar data accession number is GSE56035. The source data underlying all Figures and **Supplementary Figures**  Source Data
Genes (1107): AAMP, ABCA9, ABCC5, ABCD1, ABCG1, ABI1, ACAA2, ACAT1, ACER3, ACLY, ACO2, ACSL5, ACTB, ACTR2, ACTR3, ADAM15, ADD3, ADGRE1, ADIPOR1, ADIPOR2, ADK, ADPRH, ADSS1, ADSS2, AGMO, AHSA1, AKAP13, AKR1A1, ALOX15, ALOX5, ALOX5AP, ALPK1, ANAPC11, ANAPC13, ANK1, ANKRD44, ANO6, ANTKMT, ANXA2, ANXA3, ANXA4, ANXA6, ANXA7, AP1M1, AP1S1, AP1S2, APBB1IP, APLP2, APOBEC1, APOC1, APOE, APP, APRT, ARF1, ARF4, ARG1, ARHGAP12, ARHGAP15, ARHGAP45, ARHGDIB, ARID1A, ARL6IP5, ARPC1A, ARPC1B, ARPC2, ARPC3, ARPC5, ARPP19, ARRDC1, ASAH1, ASPA, ATG101, ATOX1, ATP1A3, ATP5F1A, ATP5F1B, ATP5F1C, ATP5F1D, ATP5F1E, ATP5IF1, ATP5MC3, ATP5ME, ATP5MK, ATP5PB, ATP5PD, ATP5PF, ATP5PO, ATP6AP1, ATP6AP2, ATP6V0B, ATP6V0C, ATP6V0D1, ATP6V0E1, ATP6V1B2, ATP6V1E1, ATP6V1F, ATRAID, AUP1, BAIAP2, BANF1, BCAM, BCAP31, BHLHE40, BIN2, BIN3, BLVRA, BLVRB, BNIP2, BNIP3L, BOLA2, BRK1, BSCL2, BSG, BST1, BST2, BTF3, BTG2, BUB3, BUD31, C1QA, C1QB, C1QBP, C1QC, C3AR1, CALM2, CALML4, CALR, CALU, CAMK1, CANX, CAPG, CAPNS1, CAPRIN1, CAPZA2, CAPZB, CASP1, CASP4, CAST, CAT, CAV2, CCDC12, CCDC50, CCL24, CCPG1, CCR1, CCT2, CCT3, CCT4, CCT5, CCT6A, CCT8, CD14, CD164, CD180, CD300A, CD300LB, CD302, CD33, CD36, CD37, CD38, CD44, CD48, CD52, CD53, CD5L, CD81, CD86, CD9, CDC37, CDC42, CDC42SE1, CDC42SE2, CDK2AP2, CDK4, CDK5RAP2, CDK8, CEACAM1, CELF2, CEPT1, CERS2, CERS6, CETN3, CFDP1, CFH, CFL1, CFLAR, CHCHD1, CHCHD2, CHMP3, CHMP5, CHP1, CHURC1, CIAO2A, CIB1, CKB, CLEC4D, CLEC4E, CLEC7A, CLIC1, CLK1, CLTA, CLTC, CMPK1, CMSS1, CMTM3, CMTM7, CNBP, CNDP2, CNIH1, CNIH4, CNP, CNPY2, CNPY3, COA3, COMMD3, COMMD4, COMT, COPA, COPB1, COPE, COPS6, COPS9, COPZ1, CORO1C, COTL1, COX14, COX17, COX4I1, COX5A, COX5B, COX6A1, COX6B1, COX6C, COX7A2, COX7A2L, COX7B, COX8A, COXFA4, CPQ, CPSF2, CRAT, CREG1, CRIP1, CRIPT, CRTAP, CRYL1, CS, CSF1R, CSF2RA, CSF3R, CST3, CSTB, CTSB, CTSC, CTSD, CTSH, CTSL, CTSO, CTSS, CTSZ, CUEDC2, CUTA, CWC15, CXCL13, CYB5A, CYB5R1, CYBB, CYFIP1, CYTH4, DAB2, DAD1, DAP, DAPP1, DBI, DBNL, DCTN2, DCTN3, DDAH1, DDB1, DDRGK1, DEGS1, DEK, DENND4A, DERL1, DESI1, DGUOK, DHRS1, DHRS3, DHRS7, DMAC1, DNAJB9, DNAJC10, DNAJC15, DNAJC7, DNAJC8, DOCK2, DOHH, DOK2, DOK3, DPM3, DPP7, DPY19L1, DPYSL2, DRAM2, DRG1, DSTN, DUSP1, DUSP3, DUSP6, DYNLRB1, DYNLT3, ECH1, ECHS1, EDF1, EEF2, EHD1, EIF1, EIF2A, EIF2S1, EIF3C, EIF3D, EIF3E, EIF3F, EIF3G, EIF3H, EIF3I, EIF3K, EIF3L, EIF3M, EIF4A3, EIF4B, EIF4EBP1, EIF4H, EIF5, EIF5A, EIF6, ELMO1, ELOC, ELOVL1, ELOVL5, EMC7, EMG1, EMILIN1, EMILIN2, EMP3, ENGASE, ENTPD1, EPHX1, ERGIC3, ERP29, ERP44, ESD, EVI5, EWSR1, F10, F13A1, F5, F7, FABP4, FABP5, FAM111A, FAM20A, FAM20C, FAM234A, FAM32A, FAU, FCER1G, FCGR2B, FCGRT, FGD4, FGFR1, FGFR1OP2, FGR, FIS1, FKBP1A, FKBP2, FKBP3, FKBP8, FLI1, FLII, FLNA, FLNB, FN1, FPR1, FRRS1, FTH1, FXYD5, FYB1, G3BP2, GAA, GAPDH, GARNL3, GAS7, GBA1, GBE1, GBP2, GDA, GDI2, GGH, GHITM, GLTP, GM2A, GMFG, GNAI2, GNAI3, GNAS, GNB1, GNG10, GNG5, GNGT2, GPCPD1, GPX1, GPX4, GRN, GRTP1, GSDMD, GTF2B, GUSB, GYG1, H3-3B, HACD4, HAL, HBP1, HCLS1, HCST, HDLBP, HERC4, HERPUD1, HEXA, HEXB, HGSNAT, HINT1, HIPK2, HMOX1, HMOX2, HNRNPA2B1, HNRNPDL, HNRNPH1, HNRNPK, HNRNPM, HP, HPRT1, HSBP1, HSD17B10, HSD17B12, HSP90AB1, HSPA5, HSPA8, HSPA9, HTRA2, HTRA3, ICAM2, ID2, IDH1, IDH2, IDH3B, IDH3G, IER3IP1, IFI27, IFI30, IFITM2, IFITM3, IGBP1, IGSF6, IK, IKBKB, IL10RB, IL2RG, IL6R, ILK, IMMT, INPP5K, IQGAP1, IRF5, IRF7, ISCU, IST1, ISYNA1, ITCH, ITGA4, ITGAM, ITGB1, ITGB2, ITM2B, ITM2C, ITSN1, JAK1, JMJD1C, JPT1, JTB, KARS1, KDELR2, KHK, KLF10, KLF13, KLF6, KLHL6, KNG1, KRT80, KRTCAP2, KXD1, LAMP1, LAMP2, LAMTOR1, LAMTOR2, LAMTOR4, LAMTOR5, LAPTM4A, LAT2, LBP, LCP1, LCP2, LDHA, LEPROT, LETM1, LGALS3, LGALS3BP, LGALS9, LGMN, LILRB4, LIMA1, LIMS1, LIPA, LITAF, LMAN2, LPCAT2, LRG1, LRP1, LRPAP1, LRRC25, LSM10, LSP1, LTBP1, LTC4S, LY6E, LY86, LY96, LYN, M6PR, MADD, MAEA, MAF1, MAFB, MAN2B1, MAN2B2, MANF, MAP1LC3B, MARCO, MAT2A, MBNL1, MBNL2, MCFD2, MCRIP1, MCTS1, MDH2, MEA1, MED21, MED28, MEF2A, METTL23, MFF, MFSD1, MGST1, MID1IP1, MIEN1, MIER3, MOB3A, MORF4L2, MPP1, MRPL14, MRPL17, MRPL18, MRPL20, MRPL24, MRPL30, MRPL36, MRPL42, MRPL52, MRPL54, MRPL57, MRPS14, MRPS15, MRPS17, MRPS18A, MRPS18C, MRPS21, MSN, MSR1, MSRA, MT-CYB, MTARC2, MTPN, MTUS1, MYADM, MYL12A, MYL6, MYO1F, MYO1G, NAA60, NADK, NAGA, NAGLU, NAGPA, NAPA, NARS1, NAXE, NCF1, NCF2, NCF4, NCK1, NCSTN, NDFIP1, NDUFA1, NDUFA10, NDUFA11, NDUFA13, NDUFA2, NDUFA3, NDUFA5, NDUFA6, NDUFA7, NDUFA8, NDUFA9, NDUFB10, NDUFB11, NDUFB2, NDUFB3, NDUFB5, NDUFB6, NDUFB7, NDUFB8, NDUFC1, NDUFC2, NDUFS2, NDUFS4, NDUFS6, NDUFV1, NDUFV2, NDUFV3, NECAP2, NEDD8, NENF, NFAM1, NFE2L2, NFKBIA, NFU1, NINJ1, NIPSNAP3B, NME1, NME2, NOP10, NOP53, NPC2, NPM1, NPTN, NRROS, NT5C, NT5E, NUCB1, NUCB2, NUP210L, NUPR1, OAT, OCIAD1, OGT, OS9, OSBPL9, OST4, OSTC, OSTF1, OTUB1, PADI4, PAICS, PAIP2, PARK7, PARL, PDCD6, PDCD6IP, PDHA1, PDIA3, PDIA6, PDLIM1, PDLIM4, PEPD, PF4, PFN1, PGD, PGLYRP1, PID1, PIGX, PILRA, PISD, PITPNC1, PKIG, PKM, PLA2G15, PLA2G7, PLD4, PLEK, PLEKHB2, PLEKHM3, PLIN2, PLTP, PLXDC2, PLXNB2, PMP22, PNRC2, POLR2E, POLR2F, POLR2J, POLR3GL, POMP, PON2, PPIB, PPIL2, PPP2R1A, PPP2R5C, PPT1, PRCP, PRDX1, PRDX2, PRDX3, PRDX4, PRDX5, PRDX6, PRELID1, PRG4, PRKAG1, PRKAR1A, PRKCD, PROS1, PRPF40A, PRR13, PRTN3, PSAP, PSMA1, PSMA2, PSMA4, PSMA6, PSMA7, PSMB1, PSMB10, PSMB2, PSMB4, PSMB6, PSMB7, PSMB8, PSMB9, PSMC3, PSMC5, PSMC6, PSMD13, PSMD2, PSMD4, PSMD6, PSMD8, PSME1, PSME2, PTBP1, PTBP3, PTGIS, PTP4A2, PTPN18, PTPN6, PTPRC, PTS, PTTG1, PTTG1IP, PUF60, PYCARD, PYGL, RAB11A, RAB14, RAB18, RAB31, RAB32, RAC1, RAC2, RALB, RALGDS, RANBP1, RAP1B, RAP1GAP2, RASGRP2, RASSF4, RBM25, RBM39, RBM5, RBM7, RBX1, REEP5, RER1, RFK, RGN, RGS10, RGS18, RGS19, RGS2, RHOA, RHOC, RHOG, RILPL2, RIOK3, RNF13, RNF141, RNF167, RNF181, RNF7, RNH1, RNPEP, ROMO1, RPL10A, RPL14, RPL18A, RPL22, RPL22L1, RPL3, RPL31, RPL32, RPL34, RPL35, RPL35A, RPL36A, RPL37A, RPL38, RPL39, RPL41, RPL6, RPL7, RPL8, RPLP0, RPLP1, RPN1, RPN2, RPP21, RPS10, RPS11, RPS14, RPS15, RPS15A, RPS16, RPS17, RPS18, RPS19, RPS24, RPS25, RPS26, RPS27L, RPS28, RPS4X, RPS5, RPS6KA1, RPS9, RRP1, RSU1, RTCB, RTF2, RTP4, S100A1, S100A10, S100A13, S100A4, S100A6, SAMHD1, SAMSN1, SAR1A, SAR1B, SARAF, SAT1, SCAMP2, SCARB2, SCPEP1, SDCBP, SDF2, SDF2L1, SDHA, SDHB, SDHD, SEC11A, SEC11C, SEC13, SEC14L1, SEC61A1, SEC61B, SELENOF, SELENOK, SELENOP, SELENOS, SELENOW, SELP, SELPLG, SEPTIN7, SERINC1, SERINC3, SERP1, SERPINB10, SERPINB2, SERPINB8, SESN1, SF3B1, SF3B5, SFR1, SFXN3, SGMS1, SGPL1, SH3BGRL, SH3BGRL3, SH3GLB1, SH3KBP1, SHISA5, SIN3B, SIRAL1, SIRPA, SKAP2, SKP1, SLA, SLC11A1, SLC13A2, SLC25A11, SLC25A3, SLC25A39, SLC25A4, SLC25A5, SLC2A6, SLC66A3, SLC6A6, SLC71A2, SLIRP, SMIM11, SMIM14, SMIM20, SMU1, SNAP23, SNAPC5, SNAPIN, SND1, SNRPB, SNRPE, SNRPF, SNX1, SNX10, SNX2, SNX3, SNX5, SOAT1, SON, SPCS1, SPCS2, SPCS3, SPG21, SPI1, SPOP, SPPL2A, SPTBN1, SQOR, SQSTM1, SRGN, SRI, SRP14, SRP19, SRP72, SRP9, SRSF3, SRSF5, SRSF7, SSB, SSH2, SSNA1, SSR1, SSR2, SSR3, SSR4, SSU72, ST13, ST3GAL4, ST3GAL5, STAT3, STAT6, STK10, STK38, STOM, STT3A, STX7, STXBP2, SUB1, SUCLG1, SULT1A1, SURF4, SWI5, SYF2, TAGLN2, TALDO1, TAOK3, TASP1, TAX1BP1, TBC1D9B, TBCA, TBCB, TBXAS1, TCIRG1, TCN2, TEC, TECR, TENT5A, TGFB2, TGFBI, THBS1, TIMD4, TIMM8B, TIMP2, TLN1, TM2D2, TM6SF1, TM9SF2, TM9SF4, TMBIM6, TMED3, TMEM106A, TMEM109, TMEM141, TMEM147, TMEM14C, TMEM167A, TMEM170B, TMEM176A, TMEM176B, TMEM208, TMEM234, TMEM256, TMEM258, TMEM37, TMEM50A, TMEM59, TMOD3, TMSB4X, TMX1, TNFAIP8, TNFRSF1A, TOMM22, TOMM7, TOR1A, TPI1, TPP2, TPST2, TPT1, TRAPPC1, TRAPPC2L, TSC22D3, TSPAN14, TSPAN31, TSPAN32, TSPAN4, TSPO, TUBB, TUBB6, TWF1, TXN, TXNDC15, TXNDC17, TXNIP, TYROBP, UAP1, UBA1, UBAP2L, UBE2A, UBE2B, UBE2D3, UBL3, UBL5, UFC1, UNC50, UNC93B1, UQCC2, UQCR10, UQCR11, UQCRB, UQCRC1, UQCRC2, UQCRFS1, UQCRH, UQCRQ, USE1, VAMP3, VAMP4, VAMP8, VAPA, VIM, VKORC1, VPS29, VPS35, VTI1B, VWA5A, WDR1, WNT2, WSB1, XBP1, XDH, YPEL5, YWHAB, YWHAE, YWHAG, ZC3H7A, ZFYVE21, ZKSCAN4, ZNHIT1, ZYX

Column: 41467_2019_12348_MOESM9_ESM.xlsx-Figure3e-Unnamed_2
Caption: Human ImmVar data accession number is GSE56035. The source data underlying all Figures and **Supplementary Figures**  Source Data
Genes (83): ABI1, ARHGAP12, ARHGAP15, ATP6V1D, ATP6V1H, AZI2, BET1, C1GALT1C1, C2, CASP3, CCNL1, CFLAR, CISD2, COQ10B, CRLF3, CUL1, CYLD, DDX3X, DPP4, ELF1, EXOSC9, FAM111A, FAS, FCHSD2, FLI1, FNBP4, FNDC3A, FOXN2, FYB1, FYTTD1, GCA, GPBP1, GPD2, GRAMD2B, GTF2B, H3-3B, HBP1, HIVEP2, INTS6L, ITPR1, KIF23, LPIN2, MBNL1, MEF2A, MIA3, MIER1, MIER3, MITD1, MORC3, MSL3, MYCBP2, NME7, PARP11, PARP8, PCMTD1, PHYH, PNPT1, RAB3GAP1, RABGAP1L, RBBP6, RBM43, RFC3, RNF138, RNF34, SETX, SLC71A1, SNX2, SSB, STAP1, STK4, SUB1, TANK, TENT2, TENT5A, TIA1, TIPARP, TTC39B, TXNDC16, TXNIP, UTRN, WSB1, XRN2, ZUP1

Column: 41467_2019_12348_MOESM9_ESM.xlsx-Figure3e-Unnamed_4
Caption: Human ImmVar data accession number is GSE56035. The source data underlying all Figures and **Supplementary Figures**  Source Data
Genes (76): ACOT9, ANKFY1, BST2, C3, CALHM6, CASP1, CASP4, CHMP5, CMPK2, CNP, DDX60, DHX58, DTX3L, EPSTI1, FBXO6, GBP2, GSDMD, HSH2D, IFIH1, IFIT1, IFIT2, IFIT3, IFITM1, IFITM2, IFITM3, IRF1, IRF7, IRF9, ISG15, ISG20, LAP3, LCP2, LGALS3BP, LGALS9, LY6E, LY96, MAP3K8, MX1, MYD88, NOD1, NUB1, OAS2, OAS3, PARP14, PARP9, PLAC8, PSMB8, PSMB9, PSME1, PSME2, RIGI, RSAD2, RTP4, SAMD9L, SAMHD1, SAT1, SCARB2, SERPINB9, SLFN5, SP110, SP140, STAMBPL1, STAT1, STAT2, STAT3, TAP1, TMEM106A, TMEM140, TRAFD1, TRIM25, UBE2L6, UNC93B1, USP18, VRK2, XAF1, ZBP1

Column: 41467_2019_12348_MOESM9_ESM.xlsx-Figure3e-Unnamed_6
Caption: Human ImmVar data accession number is GSE56035. The source data underlying all Figures and **Supplementary Figures**  Source Data
Genes (45): ABCD1, ADCY7, ADPRS, AKNA, ARHGAP17, ARHGAP27, ATXN7L1, BSCL2, C4A, CASP8, CDC25B, DERL1, DOCK8, ECE1, ELMO2, FGD2, GRAMD1B, GTPBP2, IKBKE, INPP5D, ITGAL, ITGB7, KLF13, NAPA, NOTCH2, OGFR, PGAP2, PML, PRKCE, PRKD2, PSMB10, PTK2B, PTPA, RASA3, RIPK3, SFT2D2, SIDT2, SLC44A2, SOCS1, STARD3, STARD5, TMEM184B, TRIM26, TSPAN14, ZFP36

Column: 41467_2019_12348_MOESM9_ESM.xlsx-Figure3e-Unnamed_8
Caption: Human ImmVar data accession number is GSE56035. The source data underlying all Figures and **Supplementary Figures**  Source Data
Genes (68): ACSL1, ADAM17, ADM, AIM2, ATF3, C3AR1, C5, CASP7, CCL5, CCR1, CCRL2, CD274, CD38, CD40, CD83, CD86, CLIC4, CTSS, CXCL10, CYBB, DAPP1, DENND5A, DRAM1, EHD4, FGL2, GADD45B, GCNT1, GLRX, GPR141, IL15, IL1RN, KLF6, KYNU, LYN, MARCKS, MCOLN2, MVP, NADK, NINJ1, P2RY13, PDE4B, PFKFB3, PGD, PIK3AP1, PMAIP1, PRKCD, RAB29, RALB, RASGEF1B, RASGRP3, RGS1, RHBDF2, RRBP1, SAMSN1, SLAMF7, SLC15A4, SLC31A2, SLC7A7, SNX10, SQOR, SRGN, ST3GAL5, STOM, STX11, TMBIM1, TMEM51, TOR3A, WARS1

Column: 41467_2019_12348_MOESM9_ESM.xlsx-Figure4b-Figure_4b_-_Fold_change_log2_values_between_IFN_stimulated_and_unstimulated_MF_for_the_IFN_upregulated_genes_in_male_and_or_female_MF
Caption: Human ImmVar data accession number is GSE56035. The source data underlying all Figures and **Supplementary Figures**  Source Data
Genes (195): ABL2, ADAR, AFTPH, ALDH1B1, ANKFY1, APOBEC1, ARID5A, ASB13, ATF3, BATF2, BST1, C1GALT1C1, CALHM6, CASP1, CASP3, CASP4, CASP8, CCDC25, CCL2, CCL7, CCRL2, CD274, CD40, CDKN1A, CDKN2D, CISH, CMPK2, CNP, CXCL10, DBNL, DDX60, DHX58, DNAJA2, DTX3L, ENPP4, EPSTI1, ETNK1, FAM111A, FCGR1A, FILIP1L, FNDC3A, FRMD4A, FRMD4B, G3BP2, GADD45G, GBP2, HCAR2, HELZ2, HK2, HMOX2, HSPA8, IFIH1, IFIT1, IFIT2, IFIT3, IL10RA, IL15, IL15RA, IL18, IL4R, IL6, IRF1, IRF7, IRF9, ISG15, ISG20, KEAP1, LGALS8, LGALS9, LPIN2, LPXN, LY6E, LY86, MAFK, MAGOHB, MAP3K8, MARCHF1, MERTK, MGAT1, MITD1, MOB3C, MORC3, MOV10, MX1, MX2, MYD88, NAA25, NCOA7, NHSL2, NMI, NOD1, NR3C1, NT5C3A, OAS2, OAS3, OASL, P4HA1, PARP11, PARP14, PARP9, PCGF5, PDE7B, PIK3AP1, PIK3CD, PIK3R6, PLEKHA2, PLEKHF1, PLK2, PML, PNP, PNPT1, PPA1, PPM1K, PRKX, PRPF38A, PSMB8, PSMB9, PTPRO, PTTG1, PXK, PYHIN1, RAP2C, RASGEF1B, RBM43, RGCC, RGS14, RHOH, RIGI, RMDN3, RNASEL, RNF135, RNF31, RPF2, RRBP1, RSAD2, RTP4, SAMD9L, SAMHD1, SASS6, SBNO2, SERTAD1, SERTAD3, SETDB2, SGK1, SH3BP2, SLC25A22, SLC31A2, SLFN5, SNX10, SOCS1, SP110, SP140, SPPL2A, STARD3, STARD5, STAT1, STAT2, STING1, SUCLG2, TAGAP, TAP1, TCF4, TCIRG1, TDRD7, TFEC, THEMIS2, TIFA, TLR3, TLR8, TMCC3, TMEM106A, TMEM140, TMEM86A, TMPRSS13, TNFSF10, TOR1AIP1, TOR1AIP2, TOR3A, TRAFD1, TRIM25, TSPO, TUT7, UBE2L6, URGCP, USB1, USP18, USP25, WARS1, XAF1, XDH, ZBP1, ZFP36, ZNFX1, ZUP1, ZYX

Column: 41467_2019_12348_MOESM9_ESM.xlsx-Figure4e-Figure_4e_-_Female-male_fold_change_log2_values_of_the_genes_in_modules_C1-C5_defined_by_Mostafavi_et_al_Cell_2016_from_IFN-stimulated_macrophages
Caption: Human ImmVar data accession number is GSE56035. The source data underlying all Figures and **Supplementary Figures**  Source Data
Genes (66): AFF1, AIDA, ANTXR2, ARHGAP25, ARL6IP6, BLVRA, CAMK2D, CAPN2, CAPZA2, CAST, CD164, CTSO, DEK, DIPK1A, DPY19L1, EFR3A, ERP44, EXOC6, FAABTP, GNA13, GPR171, GRK5, HACD4, IL1RAP, IRF2, ISOC1, ITM2B, JAK2, KARS1, LGALS8, LIPA, LPAR6, LYST, MCUB, MPP1, MTM1, NCOA7, NIBAN1, NMI, PCGF5, PDK3, PLEKHA2, PPA1, PRKX, PSMA4, PYHIN1, RAB8B, SELL, SGCB, SGMS1, SLC25A24, SNX6, SOS1, SP100, SPTLC2, STK24, STK3, TBK1, TMEM123, TMEM126B, TMEM50A, TMEM60, TMX1, TOR1AIP1, UBE2E1, USP25

Column: 41467_2019_12348_MOESM9_ESM.xlsx-Figure4e-Unnamed_2
Caption: Human ImmVar data accession number is GSE56035. The source data underlying all Figures and **Supplementary Figures**  Source Data
Genes (91): ABI1, ARHGAP12, ARHGAP15, ATP6V1D, ATP6V1H, AZI2, BBX, BET1, C1GALT1C1, C2, CASP3, CCNL1, CFLAR, CISD2, CRLF3, CUL1, CYLD, DCLRE1C, DCP2, DDX3X, DPP4, ELF1, EXOSC9, FAM111A, FAS, FCHSD2, FLI1, FNBP4, FNDC3A, FOXN2, FYB1, GCA, GCC2, GPBP1, GPD2, GRAMD2B, GTF2B, H3-3B, HBP1, HIVEP2, INTS6L, ITPR1, KIF23, LPIN2, MBNL1, MEF2A, MIA3, MIER1, MIER3, MITD1, MORC3, MSL3, MYCBP2, NSD3, PARP11, PARP8, PHYH, PNPT1, PPM1K, RAB3GAP1, RABGAP1L, RANBP2, RBBP6, RBM43, RFC3, RNF34, SASS6, SETDB2, SLC71A1, SNX2, SSB, STAP1, STK4, SUB1, TANK, TENT2, TENT5A, TIA1, TIPARP, TOR1AIP2, TTC39B, TXNDC16, TXNIP, UTRN, UVRAG, VPS54, WSB1, XIAP, XRN1, XRN2, ZUP1

Column: 41467_2019_12348_MOESM9_ESM.xlsx-Figure4e-Unnamed_4
Caption: Human ImmVar data accession number is GSE56035. The source data underlying all Figures and **Supplementary Figures**  Source Data
Genes (86): ABTB2, ACOT9, ADAR, AGRN, ANKFY1, BST2, C3, CALHM6, CASP1, CASP4, CHMP5, CMPK2, CNP, DDX60, DHX58, DTX3L, EPSTI1, FBXO6, GBP2, GSDMD, HSH2D, IFI44, IFIH1, IFIT1, IFIT2, IFIT3, IFITM1, IFITM2, IFITM3, IRF1, IRF7, IRF9, ISG15, ISG20, LAP3, LCP2, LGALS3BP, LGALS9, LY6E, LY96, MAP3K8, MX1, MX2, MYD88, N4BP1, NOD1, NUB1, OAS2, OAS3, PARP12, PARP14, PARP9, PLAC8, PSMB8, PSMB9, PSME1, PSME2, RIGI, RSAD2, RTP4, SAMD9L, SAMHD1, SAT1, SCARB2, SLFN5, SP110, SP140, STAMBPL1, STAT1, STAT2, STAT3, TAP1, TDRD7, TMEM106A, TMEM140, TNFSF10, TRAFD1, TRIM21, TRIM25, UBE2L6, UNC93B1, USP18, VRK2, XAF1, ZBP1, ZNFX1

Column: 41467_2019_12348_MOESM9_ESM.xlsx-Figure4e-Unnamed_6
Caption: Human ImmVar data accession number is GSE56035. The source data underlying all Figures and **Supplementary Figures**  Source Data
Genes (48): ABCD1, ADPRS, AKNA, ARHGAP17, ARHGAP27, ATXN7L1, BSCL2, C4A, CASP8, CSRNP1, DERL1, DOCK8, ELMO2, FBXO7, FGD2, GTPBP2, IKBKE, INPP5D, ITGAL, ITGB7, KLF13, LARP1, MAX, MOV10, NAPA, NOTCH2, OGFR, PGAP2, PML, PRKCE, PRKD2, PSMB10, PTK2B, PTPA, RASA3, RIPK3, SFT2D2, SIDT2, SLC25A22, SLC44A2, SOCS1, STARD3, STARD5, TMEM184B, TRIM14, TRIM26, TSPAN14, ZFP36

Column: 41467_2019_12348_MOESM9_ESM.xlsx-Figure4e-Unnamed_8
Caption: Human ImmVar data accession number is GSE56035. The source data underlying all Figures and **Supplementary Figures**  Source Data
Genes (82): ACSL1, ADAM17, AIM2, ATF3, C3AR1, C5, CCL2, CCL5, CCR1, CCRL2, CD274, CD38, CD40, CD83, CD86, CKAP4, CLIC4, CSF1, CTSS, CXCL10, CXCL9, CYBB, DAPP1, DENND5A, DRAM1, EHD4, ETV6, FGL2, GADD45B, GCNT1, GLRX, GPR141, HK2, IL15, IL15RA, IL1RN, KLF6, KYNU, LYN, MARCKS, MVP, NADK, NINJ1, NOD2, OPTN, P2RY13, PDE4B, PFKFB3, PGD, PIK3AP1, PMAIP1, PRKCD, PTGER2, RAB29, RALB, RASGEF1B, RASGRP3, RHBDF2, RIPK2, RNF19B, RRBP1, SAMSN1, SH3BP2, SLAMF7, SLC15A4, SLC31A2, SLC8A1, SNX10, SQOR, SRGAP2, SRGN, ST3GAL5, STOM, STX11, TLR3, TMBIM1, TMCC3, TMEM51, TNFSF13B, TOR3A, VCAN, WARS1

Column: 41467_2019_12348_MOESM8_ESM.xlsx-CD14_DEGs-Supplementary_Data_4_-_ImmVar_differentially_expressed_genes_between_male_and_female_Caucasians_CD14_-_first_sheet_CD4_T_cells_second_sheet
Caption: sexual dimorphism to humans, we studied the transcriptional sexual dimorphism identified in human monocytes (CD1**4**)  Supplementary Data 4
Genes (200): ABCB10, ABCC5, ADCY9, AFDN, AGK, AGPAT4, AK2, ANKRD13C, APH1A, APP, ARHGAP12, ARHGEF12, ARL4C, ARMC2, ARRDC3, ATG13, ATG16L2, ATG4C, ATP2A2, ATP6V0A1, BACE1, BAIAP2, BLOC1S6, C2CD5, CA5B, CAB39, CARHSP1, CASP4, CCDC47, CD14, CD163, CD81, CDK14, CDK16, CDK17, CENPI, CFP, CHM, CKLF, CLEC10A, CLEC4E, CLIC4, CPED1, CSF2RA, CTTNBP2NL, CUL1, DDX3X, DDX3Y, DENND1B, DHPS, DMWD, DNMBP, DOCK5, EHBP1, EIF2S3, ERCC6L, ERP29, EVL, FANCD2, FARSB, FBXO7, FCGR2B, FMN1, FOLR2, FRMD4B, FUOM, GALNT7, GCLC, GGCX, GOT1, GPR160, GPR34, GPR82, H6PD, HDAC3, HDAC9, HGF, HMGXB3, HMGXB4, HNMT, HORMAD1, IDH1, IFNGR1, IFT52, INTS3, IQSEC2, IRF1, ITPRIP, JADE1, KCNK6, KDM5C, KDM5D, KIFAP3, KPNA3, LCP2, LETM2, LIMK2, LMNA, LMNB1, LMTK2, LPAR6, LPXN, LRIF1, MAD2L2, MAGED1, MARVELD1, MED14, MED24, MMP9, MMS22L, MTMR1, NAPA, NDUFA2, NF2, NFIA, NPEPPS, NR4A1, NUB1, NUCKS1, OPN3, PAPSS2, PARN, PARP1, PASK, PBX3, PDCL3, PDP1, PFAS, PFKFB4, PITHD1, PLAC8, PLEKHG2, PLOD1, PLOD3, PPIF, PRKAR1A, PRKX, PSTPIP2, PTK2, PTP4A3, RAB2B, RALGDS, RBM3, RECQL, RNF125, ROPN1L, RPS4X, RPS6KA3, RRAS, S100A10, SCAF8, SFXN1, SGMS2, SKIL, SLC23A2, SLC25A45, SLC26A11, SLC27A1, SLC33A2, SLC35E3, SLC5A3, SLC7A1, SMC1A, SMCR8, SNX4, SPOP, SSBP2, SSBP3, ST14, STAT1, SUPT6H, TBC1D4, TBCD, TBCK, TFE3, TIAM1, TMEM106C, TMEM107, TMEM260, TMEM38A, TMEM43, TMEM71, TNKS2, TPPP3, TUBB6, TUT7, UBA1, UHMK1, UROS, USP3, UTY, VRK2, VSIG4, XRN1, YPEL2, ZBP1, ZBTB20, ZFX, ZNF385A, ZRSR2

Column: 41467_2019_12348_MOESM8_ESM.xlsx-CD4_DEGs-Supplementary_Data_4_-_ImmVar_differentially_expressed_genes_between_male_and_female_Caucasians_CD14_-_first_sheet_CD4_T_cells_second_sheet
Caption: sexual dimorphism to humans, we studied the transcriptional sexual dimorphism identified in human monocytes (CD1**4**)  Supplementary Data 4
Genes (275): ABCA1, ACADSB, ACTN4, ADCK2, ADNP, AFAP1, ALG13, ALKBH7, ALS2CL, AMPD3, ANKRD13D, ANTXR2, AP1G1, AP1S2, AP3M2, APH1A, APP, APPL1, ARHGAP10, ARHGAP26, ARHGEF11, ARID5B, ARL4C, ARL6IP5, ARL8A, ASH2L, ATP6V0A1, BCL2, BCL3, BCL9L, BRDT, CAMK2D, CAMK4, CARD11, CBX4, CD4, CDC14A, CDCA7L, CDK16, CDK6, CEMIP2, CHAF1B, CHM, CHMP6, CHST10, CISH, CMTR1, CPQ, CREB3L2, CRYBG3, CSAD, CTPS2, CTSW, CUX1, CYFIP1, CYP4V2, DAAM1, DCAKD, DDHD2, DDX3X, DDX3Y, DENND4A, DGKH, DHRS3, DHX32, DIS3L, DNHD1, DPYSL2, DTX1, DTX3L, DUSP5, DYNLL2, ECPAS, EIF2S3, EIF4EBP2, EPHB6, ERCC6L, ERMARD, ETS1, FAM76B, FAM89B, FAR2, FBXO32, FBXO7, FHIP2A, FMNL1, FOS, FRY, FUNDC1, FYN, GBP2, GIN1, GPHN, GPR132, GPR171, GRINA, GRK2, GSAP, GTF2H1, HDAC3, HECTD1, HEG1, HERC2, HGSNAT, HOMER1, IDH2, IGFBP4, IL10RB, IL2RA, IL2RG, IL6ST, IL7R, IRF1, ITK, IVNS1ABP, KANSL1L, KCMF1, KCTD3, KDM1B, KDM5C, KDM5D, KDM6A, KIAA0040, KLF10, LDB1, LMF2, LRIF1, LRRC41, LRRFIP2, LY6E, MAN2A2, MAP3K15, MAP4K1, MBD5, MCU, MED14, MIDN, MINDY3, MLH3, MLLT3, MMD, MOB1B, MTA2, MTFR1L, MX2, MXI1, MYD88, MYEF2, NAALADL1, NDRG1, NEDD4, NLRC5, NRBP1, OVGP1, OXCT1, P2RY14, PARP11, PARP3, PARP6, PARVG, PCK2, PCYT1A, PDE4B, PDIA4, PDIA6, PECAM1, PIK3R1, PIM1, PITPNM1, PLXNC1, POMT1, PPIF, PPME1, PRDM1, PRKAR1B, PRKCQ, PRKD2, PRKX, PROSER1, PRPS2, PRXL2B, PSMD2, PTBP2, PTGER2, PTP4A3, PTPN6, QSER1, QTMAN, RAB23, RARA, RASSF2, RBBP7, RBM14, RBM3, RBM38, RC3H2, RCOR3, RIN3, RIPK2, RNASEH2C, RPS4X, SASH3, SBK1, SCYL1, SELENON, SELPLG, SEPTIN6, SESN1, SH3GLB1, SLAMF1, SLC15A4, SLC25A45, SLC38A2, SLC39A6, SLC44A1, SLU7, SMAD5, SMC1A, SMURF2, SOCS2, SP140, SPRED2, SPRTN, SRF, STAT1, STAT5A, SUMO3, SUPT4H1, SYAP1, SYTL2, TAGAP, TET3, THUMPD3, TLE3, TLE4, TLR1, TM7SF3, TMEM156, TMEM160, TMEM161B, TMEM164, TMEM258, TMEM38B, TNFRSF1A, TNPO2, TRADD, TRIM21, TRIM33, TTLL5, TXLNG, UBA1, UBE2L6, UGCG, ULK2, UROS, USP9X, UTY, VIPR1, WDTC1, WWP2, XBP1, XKRX, XPR1, YIPF4, ZDHHC15, ZDHHC21, ZFX, ZMYM2, ZMYM4, ZMYND11, ZNF251, ZNF277, ZNF362, ZRSR2, ZSWIM6
